Paper: PMC9534843
Gene lists read by software from the paper's tables and supplementary files (Rummagene). Names were converted to human gene symbols, whatever the organism studied; row order is not kept.

Column: 41598_2022_20607_MOESM1_ESM.xlsx-Figure_5-PWO577_Proteins_associated_with_RNAseq
Caption: examine whether the transcriptomic response to PWO577 and SY007 was also similar (Fig. 4; **Supplementary Data**)  Supplementary Information
Genes (49): ADAMTS1, ATP9A, CCN1, CCN2, CDH5, CORO1A, FAM107B, FLCN, FRMD6, HSPA5, HTRA1, HYOU1, ICAM1, JAG2, KANK2, LIG3, LIPG, LYN, MAP2, MGARP, MMP1, MMP2, MPZL2, NCOA7, NOLC1, NQO1, NTN4, OSBPL10, PLA2G4A, PLXNA4, PTGS1, RFK, SERPINB2, SH3BP4, SNCA, SOX17, STING1, TACSTD2, TBC1D4, TGFB1I1, TIPE3, TM4SF18, TMCC3, TNFRSF10B, TOM1, TP53I3, TRIM22, TRIM56, VAV2

Column: 41598_2022_20607_MOESM1_ESM.xlsx-Figure_5-SY007_Proteins_associated_with_RNAseq
Caption: examine whether the transcriptomic response to PWO577 and SY007 was also similar (Fig. 4; **Supplementary Data**)  Supplementary Information
Genes (87): ABCG1, ACADVL, ACAT2, AKR1B1, ARMCX1, CALR, CANX, CCN1, CPT1A, CRYL1, DNAJB11, DNAJC3, DRAP1, DSTN, DUSP3, DYSF, ECH1, FAM114A1, FHL1, FKBP9, FLCN, FTH1, FTL, G6PD, GBA2, GMFB, GPC1, GSTM3, HMGCS1, HMOX1, HNRNPA2B1, HNRNPH3, HS1BP3, HSPA5, HTATIP2, HYOU1, ICAM1, INF2, KLHDC4, MCM2, MCM5, MCM7, ME1, MEST, MGST1, MMP1, MVD, MYADM, NDRG1, NFKB2, NHERF2, NOP9, NOS3, NQO1, P4HA2, PFAS, PGD, PRMT5, PTGR1, PTGS1, RCN3, RELB, RHBDF1, RRAS, RUVBL1, S100A10, S100A6, SERPINB2, SFPQ, SFXN2, SH3BGRL3, SKP1, SLC17A5, SLC25A1, SLC25A20, SLC3A2, SQSTM1, SYNE3, TALDO1, TGM2, TIMCC, TIPE3, TM4SF18, TSPAN3, TXN, TXNRD1, UAP1L1

Column: 41598_2022_20607_MOESM1_ESM.xlsx-Figures_7-IL-6_Genes
Caption: examine whether the transcriptomic response to PWO577 and SY007 was also similar (Fig. 4; **Supplementary Data**)  Supplementary Information
Genes (493): AAK1, ABHD3, ACKR1, ACKR3, ACP7, ACSL3, ACTN1, ACVR1B, ACVRL1, ADAM19, ADAM23, ADAMTS18, ADAMTS3, ADAMTS4, ADAMTS7, ADAMTS9, AGFG2, AGO4, AHRR, ANGPTL2, ANK3, ANKRD29, ANKRD55, ANXA3, AOPEP, AP4B1, APBB2, APLN, ARAP3, ARHGAP18, ARHGAP23, ARHGEF28, ARHGEF4, ARID5B, ARL10, ARVCF, ASPDH, ASRGL1, ATG16L2, ATP11C, BACE2, BAK1, BATF3, BCL2, BCL3, BCL6, BNIP3L, BOLA2B, BTBD19, BZW2, C11orf68, C15orf40, C15orf62, C17orf113, C1QBP, C1QTNF6, C2, C20orf96, C2CD2, C2CD4A, C8orf33, CABLES1, CACNA2D4, CALCOCO1, CARD14, CASP10, CCDC32, CCL2, CCNJL, CD200, CD82, CDC25B, CDC42EP4, CDH24, CDK5RAP3, CEBPB, CEBPD, CEMIP2, CENPT, CERK, CFH, CFI, CGB7, CGNL1, CHAD, CHST1, CHSY1, CLEC2B, CLIC2, CLIP2, CMIP, CNKSR3, CNTNAP3C, CORIN, CORO2B, CPA3, CPAMD8, CPNE5, CPNE8, CPT1A, CPT2, CRLS1, CRTAC1, CRYL1, CSF1, CSF2RB, CSRNP3, CST1, CTSL, CTU1, CXCL2, CYRIA, CYYR1, DBNDD1, DCUN1D3, DDR2, DDX47, DHH, DHRS1, DHRS3, DKK1, DKK3, DLEC1, DLG5, DMPK, DNAH8, DNAJC6, DPYSL2, DPYSL3, DTX3L, DUSP15, DUSP23, E2F8, ECE1, ECT2L, EDNRB, EEF2K, EFNB1, EFR3B, EGF, EHBP1L1, EID3, EMG1, ENG, EPAS1, EPHA4, EPHB2, ESAM, ETS2, F2R, F2RL1, FADS3, FAM107A, FAM107B, FAM110D, FAM156A, FAM167B, FAM20C, FAM228B, FASN, FAT4, FDXACB1, FES, FGD4, FGF16, FGF22, FHOD1, FIG4, FILIP1L, FLRT3, FLT1, FMNL3, FOSL2, FOXO1, FPGT, FRMD6, FSTL5, FYCO1, FZD4, GABRE, GADD45A, GALNT10, GATA2, GBA2, GCK, GCNT1, GDF6, GLIPR2, GLT8D2, GMDS, GMPPA, GOLM1, GPHRA, GPR161, GRAP, GSDMC, GSDME, GTPBP2, HDAC1, HELB, HGF, HGSNAT, HHIP, HIC1, HIF1A, HK1, HLX, HMGA1, HOXD9, HSBP1L1, HSD3B7, HTR1D, ICAM1, ID1, IER3, IER5L, IFI16, IFITM2, IFITM3, IGFBP3, IGFBP5, IL13RA1, IL15RA, IL17RA, IL1R1, IL32, IL6, IL6ST, INPP4B, IRAK2, ITGA10, ITGB3, ITPKB, ITPKC, JAK3, JCAD, JRK, JUNB, KANK2, KCNK1, KCTD3, KHNYN, KIAA1671, KIF21B, KIT, KLF2, KLHL2, KSR2, LAT2, LCAT, LDHA, LIMK2, LIPG, LPCAT1, LPIN2, LRCH3, LRIG1, LRRC17, LRRC32, LTBR, LXN, LY96, LYRM1, LYVE1, MAFK, MAGED4B, MALL, MAN1A1, MAP2, MAP2K6, MAP3K14, MAP3K5, MAP3K6, MAPRE2, MCUB, MEF2D, MEST, MET, MFGE8, MICALL2, MIDN, MIX23, MKNK1, MMP10, MMP2, MOCS1, MRNIP, MRTFB, MT-ATP6, MT-ND4L, MT1E, MTSS1, MTSS2, MYO1E, MYO1F, MYO5B, N4BP3, NAMPT, NBEAL2, NDRG1, NEB, NEXN, NFE2L2, NNMT, NOMO2, NOS3, NOTCH1, NOTCH4, NPC1, NPM3, NPR2, NR2F2, NRBP2, NT5E, NTN4, NTNG2, NUDT16, NYNRIN, OCIAD2, OLFML2A, OLFML2B, OMA1, OSMR, P2RY6, PAPSS2, PAQR4, PARP9, PARS2, PBLD, PCDH7, PDE1C, PDLIM1, PDP1, PEAK1, PFDN1, PFKP, PGF, PGRMC1, PIK3C2A, PIK3R1, PIN4, PLAC1, PLEKHF1, PLIN3, PLK2, PLPP3, PLSCR1, PLXNA4, PMEPA1, PMP22, PNPLA8, POLR1C, PPA1, PPM1J, PPP1R13L, PPP2R5B, PRAG1, PRELP, PRR12, PRR7, PRSS23, PRUNE2, PTGS2, PTPN13, PXDC1, RAB3C, RAB3IL1, RAB3IP, RABL2B, RAPGEF1, RAPGEF4, RELB, REXO2, RGCC, RGL1, RGP1, RGPD8, RHBDF1, RHOBTB3, RIDA, RIMKLB, RIPK3, RPGR, RPS6KA4, RTKN2, S100A6, S1PR3, SAMD4A, SBNO2, SCN5A, SELENOM, SELL, SELP, SEM1, SEMA6B, SERPINB9, SERPINE2, SERPINH1, SGSH, SH3BGRL2, SIAE, SIL1, SLC12A8, SLC20A1, SLC29A1, SLC2A3, SLC30A6, SLC35F6, SLC38A2, SLC4A3, SLC7A14, SLC9A9, SLCO2A1, SLF1, SMAD9, SNED1, SOCS3, SORBS2, SORT1, SOX4, SRPX, SSBP2, ST6GAL1, STAT3, STEAP1, STING1, STOM, STRIP2, SUPT3H, SURF4, SUSD6, SYNPO, TAMALIN, TARS2, TBC1D2, TBC1D3E, TBC1D8, TEAD4, TGDS, TGFB2, THBD, THEM4, THTPA, TIAM2, TIMP2, TIPE3, TLE1, TLL1, TM4SF1, TMED7-TICAM2, TMEM120A, TMEM171, TMEM182, TMEM233, TMEM235, TMEM255B, TMEM65, TMEM87A, TNFRSF1A, TNFSF15, TNFSF18, TNS1, TP53I11, TRAK1, TRAPPC5, TRAPPC6A, TRIM69, TRMT10B, TTC32, TTC39A, TXNRD2, UBE2W, UBE3D, UNC13B, UPP1, UTP11, VAMP2, VAV3, WDR17, WDR24, WSCD1, XRN2, YBX3, ZBED11, ZFP36, ZFP62, ZNF385D, ZNF469, ZNF503, ZNF703, ZNF704, ZNF730, ZUP1

Column: 41598_2022_20607_MOESM1_ESM.xlsx-Figures_7-IL-6_PWO577_Genes
Caption: examine whether the transcriptomic response to PWO577 and SY007 was also similar (Fig. 4; **Supplementary Data**)  Supplementary Information
Genes (1035): ABCA3, ABCB1, ABCC3, ABCG1, ABCG2, ABHD5, ABI3, ABTB3, ACADVL, ACAT2, ACSF2, ACVR1B, ACVRL1, ADAMTS1, ADAMTS18, ADAMTS3, ADAMTS5, ADAMTS7, ADGRF5, ADI1, ADM, ADORA2B, ADRB2, AGER, AGPAT5, AHRR, AIP, AJM1, AJUBA, AK4, AK5, AKAP12, AKR1B1, AKR1C1, AKR1C3, ALDH18A1, ALDH1A2, ALDH1A3, ALKBH7, AMH, AMIGO2, AMPD3, ANAPC1, ANAPC13, ANAPC16, ANGPTL4, ANKRD1, ANKRD10, ANKRD13B, ANKRD33, ANPEP, ANXA11, ANXA9, AP5Z1, APOL3, APOLD1, AQP3, ARHGAP20, ARHGAP26, ARL4C, ARMC9, ARRDC3, ARSD, ART4, ASF1B, ATF5, ATF7IP2, ATG9B, ATL2, ATL3, ATOH8, ATOSA, ATOX1, ATP6V0E2, ATPAF2, B2M, B9D2, BCAR1, BCL2A1, BCL3, BCL7A, BDKRB2, BLOC1S5, BMP2, BMS1, BNIP3L, BORCS5, BRCC3, BRD9, BST1, BTBD6, C11orf68, C12orf57, C17orf113, C1orf21, C20orf204, C8orf33, C8orf82, CABLES2, CACNG6, CALCOCO1, CALHM2, CAMK2N1, CANX, CAPG, CAPN5, CAPRIN1, CARD16, CAV1, CBS, CCAR1, CCDC149, CCDC159, CCDC188, CCDC28A, CCDC80, CCDC9, CCDC9B, CCL2, CCN1, CCN2, CCNC, CCNG2, CD200, CD276, CD55, CD63, CDC25A, CDC25B, CDC42EP3, CDC45, CDCA2, CDCA7, CDCA7L, CDH13, CDH5, CDKN1A, CDO1, CELSR2, CENPN, CERCAM, CHAF1A, CHKA, CHLSN, CHPF, CHRNA1, CHTF18, CITED2, CLMN, CLSPN, CLSTN3, CMIP, CNKSR3, CNOT6L, COG8, COL13A1, COL27A1, COL5A2, COL7A1, COMMD3, COMMD6, COQ10B, COQ3, CORO1C, COX17, COX7A1, CPAMD8, CPNE5, CPPED1, CPT2, CREB3L2, CREBRF, CRMP1, CRPPA, CRYBG1, CSE1L, CSRP1, CTSA, CTSL, CTSO, CXCL1, CXCL6, CYB561D2, CYB5R2, CYP1A1, CYP1B1, CYP26B1, CYP2S1, CYP4X1, CYTH2, DAB2IP, DARS2, DBN1, DBNDD1, DCLRE1B, DCTN3, DDX10, DDX11, DDX24, DDX43, DEGS1, DEPDC5, DHCR24, DHCR7, DHH, DHRS3, DHRS4L2, DHRS9, DHX33, DHX9, DIO2, DLC1, DLGAP1, DMRT1, DMRTA1, DNAH11, DNAJB2, DNAJC11, DNAJC22, DNAJC3, DNMBP, DOK5, DPP3, DPP4, DPYD, DPYSL2, DPYSL3, DRAXIN, DRP2, DYNC2LI1, E2F8, EBAG9, EBPL, ECH1, EDC3, EDN1, EEIG1, EFEMP2, EFTUD2, EGFR, EGR1, EHBP1L1, EIF4A2, EIF4G1, ELMOD1, ELOVL6, EML2, EMP3, ENTPD7, EPB41L3, EPHB2, ERGIC1, ERGIC3, ERMAP, ERRFI1, ESYT1, ETFB, ETV4, EVA1B, EVA1C, EXOC3, EXOC3L2, EXOC6, EXT1, EXTL2, EXTL3, EZH2, EZR, F2RL1, F2RL3, F3, FAAH, FADS2, FAHD2A, FAM107B, FAM120C, FAM131B, FAM174B, FAM20A, FAM43A, FASTKD3, FBXO27, FBXO32, FBXW4, FBXW8, FCGRT, FDXACB1, FER1L5, FEZ1, FGF16, FGFR1, FHL3, FIG4, FILIP1, FJX1, FKBP2, FLNC, FLOT1, FLVCR1, FNDC4, FOXM1, FOXO3B, FOXP1, FRA10AC1, FRMD3, FRMD6, FRMPD4, FST, FSTL3, FTH1, FTL, FTSJ3, FURIN, FUT8, FXYD5, GADD45A, GADD45B, GALNT6, GALR2, GARRE1, GATA6, GBA2, GBP1, GCKR, GCN1, GCNT2, GDF6, GEMIN5, GGCX, GGPS1, GGT5, GGT7, GJA1, GJA4, GLDC, GLUL, GMPR, GNE, GNGT2, GOLM1, GP6, GPAT3, GPC2, GPCPD1, GPR176, GPR75, GPT2, GPX1, GPX2, GRAMD1B, GRIK4, GSN, GSS, GSTCD, GSTM3, GSTM4, GSTZ1, GTF2H2C, GTF2H5, GTPBP1, GUCY1B1, GUF1, GULP1, GXYLT1, H2AC14, H2AJ, H3-3B, H3C10, H4C8, HDAC11, HDLBP, HEBP2, HEXIM1, HEY1, HGF, HIGD2A, HIPK2, HLA-A, HLX, HMGCL, HMGN2, HMMR, HNRNPL, HNRNPUL1, HOOK2, HOXA2, HOXB2, HOXB3, HOXB4, HOXB8, HOXB9, HOXD8, HS3ST1, HSD17B14, HSD3B7, HSPA14, HSPA1A, HSPA5, HSPA6, HTATIP2, HTR1D, HTRA1, HYOU1, HYPK, IAH1, IARS1, ICA1, ICAM1, IER3, IFI27, IFI27L2, IFIT2, IFT22, IFT43, IGF2BP2, IGSF23, IL33R, IL4R, IL6, IL6ST, IL7R, ILF3, INKA1, INO80D, IPO5, IQCE, IRAK2, IRF7, ISG20L2, ITGA11, ITGAX, ITGB5, ITPA, JAG2, JAK1, JAM3, JOSD1, JUNB, JUND, KDM2B, KHDC4, KHSRP, KIAA0040, KIAA0513, KIF11, KIF19, KIF20A, KIFC3, KLF11, KLHDC8B, KLRG1, KPNB1, L2HGDH, LACTB, LAMTOR2, LAMTOR5, LAPTM4B, LDLR, LEPROT, LFNG, LGALS3, LGR4, LHFPL6, LHX6, LIG3, LIMK2, LINGO1, LIPG, LMNB1, LMNB2, LNX1, LPAR1, LRCH1, LRG1, LRMDA, LRP5, LRRC27, LRRC4, LTBR, LXN, LY75, LYN, LZTS3, MAFB, MAFF, MAGED2, MAGED4B, MAGI3, MAMLD1, MAOA, MAP1LC3A, MAP2, MAP2K3, MAP2K6, MAP3K2, MAP4, MAPK11, MAPK8IP3, MAPRE2, MARCKS, MCAM, MCM10, MCM2, MCM3, MCM4, MCM5, MCM6, MCM7, MDK, MEAK7, MEF2C, MEIS2, MEST, MFAP3, MFNG, MFSD11, MGAT5, MICOS13, MINDY2, MIS18BP1, MIX23, MLEC, MLKL, MMAA, MME, MMP1, MMP2, MMP24OS, MMRN2, MMS19, MORN2, MOV10L1, MPZ, MPZL1, MPZL2, MPZL3, MROH8, MRPL45, MSANTD2, MSH6, MSRA, MT-CO2, MT-CYB, MT-ND2, MT-ND3, MT-ND4, MT-ND6, MT1A, MT1E, MT2A, MTFR1L, MTMR10, MYADM, MYBBP1A, MYCT1, MYEOV, MYL9, MYO1F, N4BP3, NACC1, NADK2, NAT10, NBPF10, NCAPD2, NCAPD3, NCLN, NCOA7, NDC1, NDRG1, NDST1, NDUFA1, NDUFA12, NDUFB2, NDUFS4, NEXN, NFE2L2, NFE2L3, NFKBIZ, NHS, NLN, NMI, NNAT, NOL3, NOL4L, NOLC1, NOP53, NOP56, NPTX1, NPTXR, NQO1, NR1H2, NR2F1, NR2F2, NRP2, NSMCE1, NSRP1, NTN4, NUAK1, NUBP1, NUDT14, NUP153, NUP88, NUP93, OAF, OCEL1, ODC1, OGFOD1, OPRD1, OPTN, ORC1, ORMDL3, OSBPL10, OSBPL6, OSGIN2, OSTM1, OTULINL, OXA1L, OXCT2, P3H2, PABIR1, PAK1, PALLD, PARD3B, PARP1, PARP10, PARP12, PARVA, PAWR, PBLD, PCBP4, PCDHGA12, PCED1B, PCTP, PCYOX1L, PCYT1B, PDCL, PDE4A, PDE4B, PDE8A, PDGFA, PDGFRA, PDLIM1, PDLIM2, PDP1, PEG10, PFAS, PGGHG, PHACTR1, PHETA1, PHETA2, PHLDA1, PHOSPHO2, PHPT1, PIAS3, PIEZO2, PIGS, PIK3R1, PIK3R2, PIK3R3, PILRB, PITPNM3, PKDCC, PKHD1L1, PKMYT1, PLA2G4A, PLAC1, PLAC8, PLCD3, PLD3, PLEKHA6, PLEKHA7, PLEKHG1, PLK2, PLPP4, PLPPR2, PLVAP, PLXNA4, PMP22, PMVK, PODXL2, POFUT1, POLA1, POLD4, POLE4, POLR1B, POLR2B, PPCS, PPDPF, PPIC, PPME1, PPP1R15A, PPRC1, PRELP, PRKAR1B, PRMT1, PRMT2, PRP4K, PRPF19, PRPF40A, PRPS1, PRR3, PRRX1, PRXL2A, PRXL2C, PSAP, PSAT1, PSMB10, PSMB8, PSMD2, PSMD3, PSORS1C1, PTGIR, PTGR1, PTGR3, PTGS1, PTGS2, PTPN13, PTRHD1, PXN, PYGO1, PYM1, QSOX2, RAB11B, RAB8A, RABGGTA, RAD21L1, RAPGEF3, RAPGEF5, RAPGEFL1, RASGRP2, RASSF2, RBM10, RBM3, RCC1, RCN1, RDX, RELB, REPS2, RFC1, RFK, RFLNA, RFLNB, RFX2, RFX8, RGS5, RILPL2, RING1, RIT1, RMDN1, RNASEH2A, RND1, RNF144B, RNF149, RNF19A, ROBO3, RORA, RPL11, RPP25L, RPS27, RPS6KA5, RRAGC, RSPO3, RTN1, RTN4, RUFY1, RXYLT1, S100A13, S1PR1, SACK1D, SAMD10, SAT2, SAYSD1, SBNO2, SCARB1, SCD, SCN8A, SCUBE3, SDCBP, SDHAF4, SDSL, SEC11C, SEC23A, SEC31B, SEL1L3, SELE, SELENOI, SEMA3F, SEMA3G, SERF2, SERINC1, SERINC2, SERPINB1, SERPINB2, SERPINB9, SERTAD1, SFXN2, SGIP1, SGPP1, SH3BGRL2, SH3BP5, SH3KBP1, SH3RF1, SHISA2, SHISA4, SIGIRR, SIGLEC15, SKP2, SLC12A2, SLC12A4, SLC12A8, SLC16A7, SLC18A2, SLC1A1, SLC20A1, SLC22A23, SLC22A4, SLC29A2, SLC2A14, SLC2A3, SLC2A4RG, SLC35F2, SLC35H1, SLC3A2, SLC44A1, SLC44A4, SLC7A14, SLC7A7, SLFNL1, SMAD7, SMARCA1, SMARCA4, SMIM10L1, SMIM11, SMIM14, SMO, SMPD1, SMYD2, SNAPC2, SNCA, SNX16, SOBP, SORBS1, SORBS2, SORD, SOX17, SPAG7, SPATA18, SPATA20, SPDYE1, SPECC1L, SPIN2B, SPPL2A, SQSTM1, SREBF1, SRPX2, SRRM1, SRSF11, SS18, SSH1, ST8SIA2, STARD10, STAT6, STING1, STMP1, STX1A, SUFU, SWI5, SYBU, SYNJ2, SYNM, SYT11, TACC2, TACSTD2, TAMM41, TARS2, TBC1D2, TBC1D25, TBC1D4, TBX19, TCEAL1, TCEAL3, TCEAL8, TCERG1, TCOF1, TCTN3, TDRKH, TEKTIP1, TENT5A, TERF2IP, TEX10, TEX2, TEX264, TFAM, TGFB1I1, TGFB3, THBS1, THEM4, TIAM1, TIGAR, TINF2, TIPARP, TIPE3, TIRAP, TLL1, TLR6, TM4SF1, TM4SF18, TM7SF3, TMCC3, TMCO6, TMED1, TMED7-TICAM2, TMEM101, TMEM107, TMEM120A, TMEM141, TMEM14C, TMEM154, TMEM156, TMEM200A, TMEM255B, TMEM44, TMEM51, TMEM53, TMEM65, TMEM97, TMEM98, TMSB15B, TNFRSF10B, TNFRSF14, TNFRSF21, TNFSF12, TNFSF15, TOM1, TOMM34, TOMM40, TOP1, TOP1MT, TP53I3, TPRA1, TPT1, TRAP1, TRERF1, TRIM22, TRIM28, TRIM3, TRIM41, TRIM45, TRIM56, TRIP13, TRPT1, TSC22D1, TSHZ1, TSHZ3, TSKU, TSPAN6, TSSK4, TTC13, TTC39C, TTI1, TUBA1B, TUBB, TUBGCP4, TXLNG, TXNRD1, U2AF1, UBAP2L, UBASH3B, UBE2D4, UBE2H, UBE2J1, UBE2Z, UBFD1, UBXN2B, UCHL5, UFC1, UHRF1, ULK2, UNC50, UPP1, UQCC2, UQCRB, URB2, URI1, USE1, USP53, VARS1, VAV2, VCPKMT, VEGFA, VIPR1, VPS11, VSIG2, VTA1, VWA8, WDFY4, WDR45, WDR6, WDR76, WEE1, WFS1, WHR1, WNT5A, XYLT1, YPEL5, ZBED11, ZBTB22, ZBTB44, ZBTB49, ZC3H18, ZC3H3, ZDHHC12, ZFPL1, ZFTA, ZFYVE28, ZMYND8, ZNF107, ZNF114, ZNF117, ZNF175, ZNF233, ZNF3, ZNF354C, ZNF397, ZNF432, ZNF526, ZNF552, ZNF583, ZNF616, ZNF658, ZNF704, ZNF711, ZNF784, ZNF804A, ZYX

Column: 41598_2022_20607_MOESM1_ESM.xlsx-Figures_7-IL-6_SY007_Genes
Caption: examine whether the transcriptomic response to PWO577 and SY007 was also similar (Fig. 4; **Supplementary Data**)  Supplementary Information
Genes (1594): AASS, ABCA1, ABCA3, ABCC3, ABCG1, ABHD11, ABHD14B, ABHD17A, ABHD8, ABI3, ABRACL, ACAA2, ACADVL, ACAP2, ACAT2, ACBD3, ACE, ACOT1, ACOT2, ACP1, ACP7, ACSM2B, ACTB, ACTG1, ACYP1, ADAMTS1, ADAMTS18, ADAMTS6, ADAMTS7, ADAMTS9, ADAT3, ADCY1, ADCY7, ADCY9, ADGRA3, ADGRL2, ADISSP, ADM2, ADSS2, AFG2B, AFTPH, AGBL5, AGER, AHNAK, AHRR, AIFM2, AK5, AK6, AKAP12, AKR1B1, AKR1C1, AKR1C3, ALAS1, ALDH1L2, ALDH3A1, ALDH3A2, ALDOA, ALKBH5, ALKBH8, ALS2CL, ALYREF, AMD1, AMH, ANAPC2, ANGEL1, ANGPT2, ANGPTL4, ANKDD1A, ANKRD1, ANKRD16, ANKRD28, ANKRD36, ANKRD54, ANO6, ANPEP, ANXA5, ANXA7, ANXA9, AP1S2, AP2A2, AP5Z1, APC2, APCDD1L, APEX1, APOL2, APOLD1, ARF4, ARFGAP3, ARGLU1, ARHGAP20, ARHGAP21, ARHGAP23, ARHGAP30, ARHGAP31, ARHGAP33, ARHGDIB, ARHGEF17, ARHGEF2, ARIH1, ARL1, ARL10, ARL4C, ARL6IP5, ARL8B, ARMC6, ARMCX1, ARMCX2, ARMCX3, ARPC3, ARRB2, ARRDC3, ASPDH, ASPNAT, ATAD3A, ATAD3B, ATF3, ATF5, ATF6B, ATG16L1, ATG16L2, ATG9A, ATL3, ATP11A, ATP2A2, ATP2B1, ATP2C1, ATP5F1D, ATP5MG, ATP6V0E2, ATP6V1B2, ATP6V1C1, ATP6V1F, ATP6V1H, ATP8B1, ATP8B2, ATPSCKMT, AVPR2, B2M, B4GALT1, BACE1, BATF2, BCAR1, BCKDK, BCL2A1, BIRC2, BIRC3, BIRC5, BLOC1S5, BLVRA, BMF, BMP6, BOP1, BPGM, BPNT1, BRAT1, BRCC3, BRD3OS, BRD9, BRMS1, BTBD9, BTG1, BTG2, BTRC, C11orf68, C12orf43, C15orf40, C17orf113, C19orf25, C19orf44, C1QBP, C1orf115, C1orf21, C20orf204, C21orf58, C5orf15, C5orf34, C6orf120, C6orf62, C8orf33, C9orf40, CABLES1, CADM3, CALR, CALU, CAPG, CAPN1, CAPN5, CARD10, CARD6, CASP7, CAV2, CBR1, CBS, CCDC183, CCDC43, CCDC61, CCDC68, CCDC69, CCDC80, CCDC93, CCL2, CCL20, CCN1, CD109, CD200, CD276, CD47, CD59, CD63, CDC37L1, CDC42EP3, CDCA7L, CDCP1, CDH13, CDH23, CDK5, CDT1, CEMIP2, CEND1, CEP41, CEP68, CERS2, CFAP54, CFAP57, CFAP58, CFAP97, CFI, CFLAR, CGAS, CGNL1, CHKA, CHST7, CIB1, CIRBP, CITED2, CKS2, CLDN14, CLDN5, CLDN7, CLIP2, CLIP4, CLK2, CLK3, CLMN, CLN6, CLSTN3, CMAS, CMBL, CNIH4, CNKSR3, CNN2, CNNM4, CNTNAP1, CNTNAP3B, COA6, COASY, COG5, COG6, COL18A1, COL8A1, COP1, COPB2, COQ10B, COQ8A, CORIN, CORO1A, COX17, COX6C, CPAMD8, CPED1, CPNE5, CPNE8, CPSF3, CPT1A, CRACR2B, CREG1, CREG2, CRELD2, CRISPLD2, CRY1, CRYL1, CSGALNACT2, CSRNP1, CSRNP2, CSRP1, CSTB, CTNNBIP1, CTSB, CTSL, CXADR, CXCL3, CXCL6, CXCL8, CXorf38, CYFIP2, CYP1A1, CYP1B1, CYP26B1, CYP27C1, CYSTM1, CYTH2, CYYR1, D2HGDH, DAZAP1, DBI, DBN1, DBNDD1, DCAF15, DCAKD, DCHS1, DCTPP1, DDIT4, DDX1, DDX11, DDX49, DDX50, DDX51, DEGS1, DENND4B, DGAT1, DHH, DHRS2, DHRS3, DHRS9, DHX9, DIAPH2, DKK2, DLL4, DLST, DMRTA1, DNAAF5, DNAH1, DNAH11, DNAI3, DNAJB11, DNAJC25, DNAJC3, DNASE1L2, DOCK9, DOK5, DPEP1, DPF3, DPH1, DPYD, DPYSL2, DPYSL3, DRAP1, DRG2, DRP2, DSEL, DSTN, DTNA, DUS2, DUS3L, DUS4L, DUSP14, DUSP16, DUSP23, DUSP3, DUSP4, DUSP5, DUSP8, DYNC1I1, DYNC1I2, DYNLRB1, DYNLT3, DYSF, E2F8, E4F1, EBNA1BP2, ECE1, ECH1, ECHDC1, EDEM1, EEF1A1, EEIG1, EFL1, EFNB1, EFNB2, EGFL7, EGFR, EGR1, EGR3, EHBP1L1, EHD4, EI24, EIF1AX, EIF1B, EIF2AK2, EIF2S3, EIF3E, EIF4A1, EIF4A2, EIF4B, EIF5A, ELMO1, ELMOD1, EMC10, EME2, EML2, EMP3, ENG, ENGASE, EPOP, EPS8, ERC1, ERCC2, ERCC6, ERF, ERV3-1, ESYT1, ESYT2, ETFA, ETFB, ETNK1, ETS2, ETV1, ETV4, EVC2, EWSR1, EXOSC5, EXT1, F2R, F3, FAAP20, FAH, FAM114A1, FAM131A, FAM13B, FAM156B, FAM171A2, FAM171B, FAM174B, FAM174C, FAM177A1, FAM219A, FAM43A, FASN, FASTKD2, FBL, FBLIM1, FBLN7, FBXL3, FBXO25, FBXO28, FBXW11, FCSK, FDFT1, FDXACB1, FEZ1, FEZ2, FHL1, FITM2, FKBP7, FKBP9, FLCN, FLOT1, FLT1, FLT4, FMOD, FNBP1L, FNDC4, FNIP1, FOS, FOSB, FOSL1, FOXO3B, FOXP4, FRAT2, FRMPD4, FST, FTH1, FTL, FZD2, FZD8, G6PD, GAA, GAL3ST3, GALK1, GAPDH, GARRE1, GBA2, GBE1, GBX2, GCDH, GCKR, GCLM, GCOM1, GDAP2, GEM, GFER, GFPT1, GFPT2, GGNBP2, GGPS1, GIGYF1, GIGYF2, GJA4, GJA5, GJC1, GLI3, GLIS3, GLUD1, GLUD2, GMEB1, GMIP, GMPPB, GNE, GNG11, GNPDA1, GOLGA2, GOLGA3, GOLGA4, GOLM2, GPAT3, GPC1, GPC2, GPC5, GPD2, GPR162, GPRIN3, GPX2, GRHPR, GRK6, GRWD1, GSDME, GSR, GSTM3, GSTM5, GTF2F1, GTF2H5, GTPBP1, GUF1, GXYLT1, H1-10, H2AC20, H2AX, H2BC12, H3-3A, H4C3, H4C8, HAS3, HCFC2, HDGFL2, HEATR5A, HEBP1, HECW2, HERC4, HES1, HEXD, HEY1, HGSNAT, HHIP, HIC1, HIP1R, HIPK2, HIRIP3, HIVEP1, HIVEP2, HJURP, HK1, HLX, HMGB1, HMGB3, HMGXB3, HMOX1, HNRNPA0, HNRNPA1, HNRNPA2B1, HNRNPC, HNRNPH1, HNRNPH3, HNRNPL, HNRNPM, HNRNPU, HNRNPUL1, HOOK3, HOXA2, HOXA3, HOXA4, HOXA6, HOXA7, HOXB2, HOXB3, HOXB4, HOXD1, HOXD9, HPSE, HRAS, HS1BP3, HS2ST1, HS3ST1, HS6ST1, HSD17B4, HSPA5, HSPA6, HSPB8, HTATIP2, HTR1D, HTRA3, HYOU1, IBA57, ICAM1, ID3, IER5L, IFI27L2, IFI44, IFT27, IFT70A, IGFBP3, IGFBP6, IGFBP7, IL32, IL4R, IL6ST, ILRUN, INF2, ING4, INO80D, INPP4B, INPP5F, INPP5J, INTS1, INTS11, INTS3, INVS, IPO5, IPPK, IQCE, IRAK2, IRS2, ISG20, ISOC2, ISYNA1, ITFG2, ITGA11, ITGA6, ITGAV, ITGB5, ITGB8, ITPR2, ITPRIP, IVD, IVNS1ABP, IWS1, JADE2, JAK1, JARID2, JMJD6, JMJD7-PLA2G4B, JMJD8, JUNB, KALRN, KCNAB2, KCNG1, KCNH3, KCNJ12, KCTD15, KDELR2, KDELR3, KHDRBS1, KHDRBS3, KHSRP, KIAA0232, KIAA0513, KIAA1586, KIAA2013, KIF17, KIF1C, KIF20A, KIFC3, KLF11, KLF2, KLF3, KLF4, KLF6, KLF7, KLF9, KLHDC4, KLHL5, KLRG1, KPNA4, KPNA6, KRT15, KRT18, KRT7, KRT80, KSR2, KTI12, LACC1, LACTB, LAG3, LAMB2, LAMTOR5, LAP3, LBHD1, LCLAT1, LDLR, LEPROT, LGALS3, LHPP, LHX6, LIMK2, LIN7C, LIPE, LLGL2, LMBR1L, LMNB1, LNX1, LOXL1, LOXL3, LOXL4, LPAR6, LPCAT2, LPCAT4, LPGAT1, LPIN2, LRP11, LRP5, LRRC20, LRRC3, LRRC4, LRRC45, LRRC73, LRRTM2, LRSAM1, LTBP2, LTBP3, LURAP1L, LYL1, LYPD5, LYST, MACO1, MAD1L1, MAFF, MAFG, MAGED1, MAGED2, MAMDC2, MAMDC4, MAML3, MAN1B1, MANF, MAP1A, MAP1LC3B, MAP2, MAP2K6, MAPK8IP3, MAPRE2, MARCKS, MARK3, MASP2, MAST2, MATCAP1, MAZ, MBP, MCM2, MCM3, MCM5, MCM7, MCMBP, MCRIP2, MDFI, MDFIC, MDM4, ME1, MED11, MED12L, MEN1, MEPCE, MEST, MET, METRNL, METTL14, METTL15, METTL4, METTL5, MEX3A, MEX3B, MEX3D, MGARP, MGST1, MGST3, MID1, MIDN, MIEN1, MIMS2, MINDY2, MIPEP, MISP3, MITD1, MLLT11, MMAA, MMP1, MMP10, MMP15, MMP28, MMRN2, MMS19, MOCOS, MORF4L1, MPDZ, MRC2, MRI1, MRM1, MROH1, MRPL20, MRPL28, MRPL40, MRPS11, MRPS12, MRPS6, MRRF, MRTO4, MS4A6A, MSANTD3, MT-ATP6, MT-ATP8, MT-CO1, MT-CO2, MT-CO3, MT-CYB, MT-ND1, MT-ND2, MT-ND3, MT-ND4, MT-ND4L, MT-ND5, MT-ND6, MT1G, MTA1, MTMR2, MTNAP1, MTURN, MUC1, MYADM, MYBBP1A, MYCN, MYCT1, MYD88, MYH10, MYLK2, MYO1C, MYO1D, MYO5C, MYO7B, MYO9B, MYOM3, MYSM1, N4BP3, NAB2, NACC1, NADSYN1, NAMPT, NAPG, NARF, NAT14, NBAS, NBDY, NBEAL2, NCAPD2, NCLN, NCOA2, NCOA7, NDEL1, NDFIP2, NDRG1, NDUFA1, NDUFA10, NDUFA12, NDUFB2, NDUFB4, NECAB1, NEDD9, NFE2L2, NFKB2, NFKBIA, NFKBIZ, NGLY1, NGRN, NHERF1, NHP2, NHS, NHSL3, NID2, NIPSNAP3A, NISCH, NMNAT1, NNAT, NOC2L, NOLC1, NONO, NOS3, NOTCH1, NPC1, NPEPPS, NPM3, NPRL3, NPTX2, NQO1, NR1H2, NR2F6, NR4A1, NR4A3, NRARP, NRP2, NRSN2, NT5DC2, NTN4, NUBP2, NUCB2, NUCLEOLIN, NUDT13, NUDT16L1, NUDT4, NUP35, NUS1, NUTF2, NXT2, OASL, OAT, ODC1, OPA3, OPRD1, OPRL1, OPTN, ORMDL2, OSBPL10, OSTF1, OSTM1, OTOGL, OTUD5, OTULINL, P2RX4, P2RX7, P2RY1, P2RY2, P3H1, P3H4, P4HA1, P4HA2, PABPC4, PAIP2B, PAM, PAN2, PANX2, PAPSS1, PAPSS2, PARD3B, PARP12, PATJ, PBXIP1, PCCA, PCDH12, PCDH9, PCMTD1, PCTP, PCYOX1L, PDCD1LG2, PDE3A, PDE6G, PDGFRB, PDLIM3, PDP1, PDSS1, PDXDC1, PEMT, PES1, PEX10, PEX19, PFAS, PGBD1, PGD, PGM1, PHB2, PHF12, PHF14, PHGDH, PHKA2, PHKB, PHLDA1, PI4KB, PICALM, PIDD1, PIF1, PIGM, PIGS, PIGZ, PIK3IP1, PIK3R3, PIMREG, PIR, PJA1, PKHD1L1, PKP4, PLA2G4A, PLA2G4C, PLA2G6, PLAC1, PLAT, PLEC, PLEKHA7, PLEKHB2, PLEKHG2, PLEKHJ1, PLEKHM1, PLIN2, PLPBP, PLPP1, PLPP3, PLPPR2, PLVAP, PLXNB1, PLXNB3, PLXND1, PMP22, PMPCA, PNP, PNPLA2, PNRC2, PODXL2, POGLUT3, POLD2, POLG, POLR1G, POLR2E, POLR3H, POR, POSTN, PPIB, PPIC, PPM1M, PPP1R15A, PPP1R3B, PPP1R3F, PPP2R5B, PRDX1, PRDX5, PRELID1, PRELID3A, PREX2, PRKAB1, PRKAR1A, PRKCI, PRMT1, PRMT2, PRMT5, PRMT7, PRPF19, PRPSAP2, PRR29, PRR7, PRRT3, PRXL2C, PSAP, PSKH1, PSMA1, PTCH1, PTGES2, PTGR1, PTGR3, PTGS1, PTGS2, PTHLH, PTMA, PTP4A2, PTP4A3, PTPRK, PTRH2, PXDC1, PYCR3, PYGO1, RAB11A, RAB11FIP5, RAB21, RAB29, RAB2A, RAB36, RAB38, RAB3IP, RAB43, RAB6A, RAB7A, RABGAP1L, RABIF, RAC2, RAD23A, RAD54L2, RAI14, RANBP1, RAP1B, RAPGEF1, RARS2, RASSF2, RASSF7, RBM24, RBM3, RBM6, RBMS3, RBMX2, RCAN1, RCL1, RCN2, REEP6, RELB, REPIN1, RFLNB, RGPD3, RGS12, RGS3, RHBDD3, RHBDF1, RHBDF2, RHOA, RHOF, RIMKLB, RIN3, RIT1, RMDN2, RND1, RNF144B, RNF212B, RNF213, RNF216, RNF24, RNF31, RNF39, RNF44, ROBO4, ROPN1L, RPA2, RPAIN, RPF1, RPL22, RPL39, RPS19BP1, RPS27, RPS27L, RPS6KB2, RRAD, RRAGC, RRAS, RRP9, RRS1, RSPRY1, RSRC2, RUFY1, RUVBL1, RUVBL2, S100A10, S100A11, S100A3, S100A6, S1PR1, SACK1G, SAMD13, SAMD4A, SAPCD2, SAR1B, SAT1, SATB1, SBDS, SCAP, SCARF1, SCD, SCD5, SCFD1, SCN5A, SCPEP1, SCUBE3, SDCBP, SDF2L1, SEC13, SEC24D, SEC31A, SEC61G, SECTM1, SEL1L3, SELE, SEM1, SEMA3G, SEMA4B, SEMA6B, SEMA6C, SENP5, SERBP1, SERF2, SERPINB2, SERPINE2, SERPINH1, SESN2, SETD1B, SETD3, SETD5, SETMAR, SF3B3, SFPQ, SFXN2, SGMS2, SGSH, SGSM1, SH2B1, SH2D3C, SH3BGRL3, SH3GLB1, SH3KBP1, SH3PXD2B, SH3TC2, SHC1, SHISA2, SHROOM3, SIRAL2, SIVA1, SKA2, SKP1, SLC11A1, SLC12A2, SLC12A9, SLC16A3, SLC17A5, SLC18A2, SLC19A1, SLC1A5, SLC22A4, SLC22A5, SLC25A20, SLC25A29, SLC25A3, SLC25A34, SLC25A35, SLC25A37, SLC25A43, SLC27A1, SLC29A1, SLC2A10, SLC2A3, SLC30A4, SLC35A3, SLC35B2, SLC35H1, SLC36A4, SLC37A2, SLC39A7, SLC3A2, SLC43A2, SLC44A1, SLC46A3, SLC47A1, SLC5A3, SLC61A1, SLC6A17, SLC6A6, SLC7A11, SLC7A2, SLC7A7, SLCO4A1, SLF1, SLF2, SLX9, SMAD2, SMARCA1, SMARCC2, SMARCD2, SMARCE1, SMG6, SMIM11, SMIM14, SMIM3, SMPDL3A, SNAPC3, SNCA, SNRK, SNRPA, SNRPA1, SNX21, SNX27, SNX29, SNX30, SOD1, SOD2, SORBS1, SORT1, SOX18, SPAAR, SPAG7, SPATA18, SPATA20, SPATA2L, SPATC1L, SPEF1, SPG7, SPHK2, SPPL2A, SPRY2, SPTBN5, SQOR, SQSTM1, SREBF1, SRF, SRGN, SRM, SRPX2, SRRT, SRSF6, SRSF8, SSBP3, SSBP4, SSH1, SSH2, ST3GAL1, ST3GAL6, ST6GAL1, ST6GALNAC1, ST6GALNAC4, ST8SIA2, STAB1, STARD10, STAT4, STAU2, STC1, STEAP1B, STIMATE-MUSTN1, STK26, STK3, STMN1, STOML2, STRIP2, STRN3, STX16, STX4, SUDS3, SULF2, SULT1E1, SUOX, SWAP70, SWI5, SYBU, SYNE1, SYNE3, SYNJ1, SYNJ2, SYNPO, SYT11, SYT7, SYTL4, TACC2, TAF10, TAF13, TALDO1, TASOR, TBC1D17, TBC1D2, TBC1D23, TBC1D4, TBC1D8, TBC1D8B, TBC1D9B, TBK1, TCEAL3, TCEAL4, TCEAL7, TCEAL8, TCEAL9, TCF7, TCTN3, TDG, TDP2, TDRKH, TEAD2, TELO2, TERF2IP, TES, TET2, TEX10, TEX30, TFPI2, TFRC, TGFB1, TGFB3, TGM2, THBD, THEM4, THOC6, THOP1, THRA, TIAM1, TIAM2, TIE1, TIMCC, TIMM13, TIPARP, TIPE3, TIRAP, TKFC, TLL1, TM4SF1, TM4SF18, TMBIM6, TMEM106A, TMEM107, TMEM128, TMEM132A, TMEM154, TMEM160, TMEM163, TMEM164, TMEM170B, TMEM201, TMEM263, TMEM38B, TMEM39A, TMEM43, TMEM51, TMEM65, TMEM88, TMEM97, TMEM9B, TMSB15B, TMT1A, TMTC4, TMUB1, TNFAIP1, TNFAIP3, TNFRSF10C, TNFRSF19, TNFSF15, TNIP3, TNR, TNS2, TOMM22, TOMM40, TOR1AIP2, TOR1B, TOR4A, TOX2, TP53INP1, TPCN1, TPM1, TPM2, TPP1, TPPP3, TPRG1L, TPT1, TRABD, TRAF1, TRAF3IP2, TRAF4, TRAP1, TRAPPC1, TRAPPC3, TRAPPC5, TRIM11, TRIM13, TRIM16, TRIM28, TRIM37, TRIM46, TRIM47, TRIM5, TRIM66, TRIM8, TRIOBP, TRIP6, TRMT61A, TRNP1, TRPV2, TSC22D1, TSG101, TSLIG1, TSLIG3A, TSPAN12, TSPAN3, TSPYL4, TTC21B, TTC3, TUB, TUFM, TUG1, TVP23B, TWNK, TXLNG, TXN, TXNDC15, TXNRD1, TXNRD3, U2AF1, U2AF2, UAP1L1, UBA3, UBALD1, UBE2A, UBE2E3, UBE2F, UBE2H, UBE2R2, UBIAD1, UBP1, UBR2, UBR4, UBTD1, UBTF, UCHL1, UGDH, UGP2, UHRF2, UIMC1, ULK3, UNKL, UQCRB, URB1, USHBP1, USO1, USP18, USP25, USP4, USP47, USP6NL, UVRAG, UVSSA, VCAM1, VCAN, VOPP1, VPS26A, VPS26C, VPS35L, VPS4A, VPS51, VSIG2, VWCE, WDFY4, WDR27, WDR70, WSB1, WWC3, WWP1, XIRP2, XKR8, XPNPEP3, XYLT2, YARS1, YBX3, YDJC, YIPF2, YPEL1, YPEL3, ZBED3, ZBTB11, ZBTB38, ZBTB48, ZBTB7B, ZC3H11B, ZC3H6, ZCCHC18, ZCCHC3, ZDHHC1, ZEB2, ZFP36, ZFP36L2, ZFTA, ZFYVE28, ZMIZ2, ZMYM4, ZNF117, ZNF124, ZNF175, ZNF195, ZNF276, ZNF282, ZNF385D, ZNF407, ZNF423, ZNF43, ZNF438, ZNF445, ZNF451, ZNF461, ZNF467, ZNF469, ZNF48, ZNF512B, ZNF565, ZNF652, ZNF680, ZNF696, ZNF711, ZNF75A, ZNF764, ZNF776, ZNF777, ZNF790, ZNF92, ZNG1B, ZNRD2, ZSWIM1
